Paper: PMC3772058
Source: Rummagene, which extracts columns of genes from supplementary tables. Genes are given as human symbols even where the study used another organism, and not in the table's order.

Column: pcbi.1003226.s004.xlsx-MCF7_and_BxPC-3-Entrez_Gene_Symbol; pcbi.1003226.s004.xlsx-MDA-MB-231-Entrez_Gene_Symbol
Caption: drugs are not targeted kinase inhibitors and therefore were discarded in the following analysis (**Dataset S4**)  Binding affinity data for the MCF-7, BxPC-3 and MDA-MB-231 studies. (XLSX)  Click here for additional data file
Genes (372): AAK1, ABL1, ABL2, ACVR1, ACVR1B, ACVR2A, ACVR2B, ACVRL1, AKT1, AKT2, AKT3, ALK, ANKK1, AURKA, AURKB, AURKC, AXL, BLK, BMP2K, BMPR1A, BMPR1B, BMPR2, BMX, BRAF, BRSK1, BRSK2, BTK, CAMK1, CAMK1D, CAMK1G, CAMK2A, CAMK2B, CAMK2D, CAMK2G, CAMK4, CAMKK1, CAMKK2, CASK, CDC42BPA, CDC42BPB, CDC42BPG, CDK11A, CDK11B, CDK13, CDK14, CDK15, CDK16, CDK17, CDK18, CDK19, CDK2, CDK3, CDK4, CDK5, CDK7, CDK8, CDK9, CDKL1, CDKL2, CDKL3, CDKL5, CHEK1, CHEK2, CHUK, CILK1, CIT, CLK1, CLK2, CLK3, CLK4, COQ8A, COQ8B, CSF1R, CSK, CSNK1A1, CSNK1A1L, CSNK1D, CSNK1E, CSNK1G1, CSNK1G2, CSNK1G3, CSNK2A1, CSNK2A2, DAPK1, DAPK2, DAPK3, DCLK1, DCLK2, DCLK3, DDR1, DDR2, DMPK, DYRK1A, DYRK1B, DYRK2, EGFR, EIF2AK1, EIF2AK2, EIF2AK4, EPHA1, EPHA2, EPHA3, EPHA4, EPHA5, EPHA6, EPHA7, EPHA8, EPHB1, EPHB2, EPHB3, EPHB4, EPHB6, ERBB2, ERBB3, ERBB4, ERN1, FER, FES, FGFR1, FGFR2, FGFR3, FGFR4, FGR, FLT1, FLT3, FLT4, FRK, FYN, GAK, GRK1, GRK4, GRK7, GSK3A, GSK3B, HCK, HIPK1, HIPK2, HIPK3, HIPK4, HUNK, IGF1R, IKBKB, IKBKE, INSR, INSRR, IRAK1, IRAK3, IRAK4, ITK, JAK1, JAK2, JAK3, KDR, KIT, LATS1, LATS2, LCK, LIMK1, LIMK2, LRRK2, LTK, LYN, MAK, MAP2K1, MAP2K2, MAP2K3, MAP2K4, MAP2K5, MAP2K6, MAP2K7, MAP3K1, MAP3K10, MAP3K11, MAP3K12, MAP3K13, MAP3K15, MAP3K19, MAP3K2, MAP3K20, MAP3K3, MAP3K4, MAP3K5, MAP3K6, MAP3K7, MAP3K9, MAP4K1, MAP4K2, MAP4K3, MAP4K4, MAP4K5, MAPK1, MAPK10, MAPK11, MAPK12, MAPK13, MAPK14, MAPK15, MAPK3, MAPK4, MAPK6, MAPK7, MAPK8, MAPK9, MAPKAPK2, MAPKAPK5, MARK1, MARK2, MARK3, MARK4, MAST1, MATK, MELK, MERTK, MET, MINK1, MKNK1, MKNK2, MST1R, MTOR, MUSK, MYLK, MYLK2, MYLK3, MYLK4, MYO3A, MYO3B, NEK1, NEK11, NEK2, NEK3, NEK4, NEK5, NEK6, NEK7, NEK9, NLK, NTRK1, NTRK2, NTRK3, NUAK1, NUAK2, OXSR1, PAK1, PAK2, PAK3, PAK4, PAK5, PAK6, PDGFRA, PDGFRB, PDPK1, PHKG1, PHKG2, PI4KB, PIK3C2B, PIK3C2G, PIK3CA, PIK3CB, PIK3CD, PIK3CG, PIM1, PIM2, PIM3, PIP4K2B, PIP4K2C, PIP5K1A, PIP5K1C, PKMYT1, PKN1, PKN2, PLK1, PLK2, PLK3, PLK4, PRKAA1, PRKAA2, PRKACA, PRKACB, PRKCD, PRKCE, PRKCH, PRKCI, PRKCQ, PRKD1, PRKD2, PRKD3, PRKG1, PRKG2, PRKX, PRP4K, PTK2, PTK2B, PTK6, RAF1, RET, RIOK1, RIOK2, RIOK3, RIPK1, RIPK2, RIPK4, ROCK1, ROCK2, ROS1, RPS6KA1, RPS6KA2, RPS6KA3, RPS6KA4, RPS6KA5, RPS6KA6, RPS6KB1, SBK1, SGK3, SIK1, SIK2, SLK, SNRK, SRC, SRMS, SRPK1, SRPK2, SRPK3, STK10, STK11, STK16, STK17A, STK17B, STK24, STK25, STK26, STK3, STK32A, STK32B, STK32C, STK33, STK35, STK36, STK38, STK38L, STK39, STK4, SYK, TAOK1, TAOK2, TAOK3, TBK1, TEC, TEK, TESK1, TGFBR1, TGFBR2, TIE1, TLK1, TLK2, TNIK, TNK1, TNK2, TNNI3K, TRPM6, TSSK1B, TTK, TXK, TYK2, TYRO3, ULK1, ULK2, ULK3, VRK2, WEE1, WEE2, YES1, ZAP70

Column: pcbi.1003226.s004.xlsx-MCF7_and_BxPC-3-Kinase; pcbi.1003226.s004.xlsx-MDA-MB-231-Kinase
Genes (342): AAK1, ABL2, ACVR1, ACVR1B, ACVR2A, ACVR2B, ACVRL1, AKT1, AKT2, AKT3, ALK, ANKK1, AURKA, AURKB, AURKC, AXL, BLK, BMP2K, BMPR1A, BMPR1B, BMPR2, BMX, BRSK1, BRSK2, BTK, CAMK1, CAMK1D, CAMK1G, CAMK2A, CAMK2B, CAMK2D, CAMK2G, CAMK4, CAMKK1, CAMKK2, CASK, CDC42BPA, CDC42BPB, CDC42BPG, CDK11A, CDK11B, CDK13, CDK14, CDK15, CDK16, CDK17, CDK18, CDK2, CDK3, CDK5, CDK7, CDK8, CDK9, CDKL1, CDKL2, CDKL3, CDKL5, CHEK1, CHEK2, CHUK, CILK1, CIT, CLK1, CLK2, CLK3, CLK4, COQ8A, COQ8B, CSF1R, CSK, CSNK1A1, CSNK1A1L, CSNK1D, CSNK1E, CSNK1G1, CSNK1G2, CSNK1G3, CSNK2A1, CSNK2A2, DAPK1, DAPK2, DAPK3, DCLK1, DCLK2, DCLK3, DDR1, DDR2, DMPK, DSTYK, DYRK1A, DYRK1B, DYRK2, EGFR, EIF2AK1, EIF2AK2, EPHA1, EPHA2, EPHA3, EPHA4, EPHA5, EPHA6, EPHA7, EPHA8, EPHB1, EPHB2, EPHB3, EPHB4, EPHB6, ERBB2, ERBB3, ERBB4, ERN1, FER, FES, FGFR1, FGFR2, FGFR3, FGFR4, FGR, FLT1, FLT3, FLT4, FRK, FYN, GAK, GRK1, GRK4, GRK7, GSK3A, GSK3B, HCK, HIPK1, HIPK2, HIPK3, HIPK4, HUNK, IGF1R, IKBKB, IKBKE, INSR, INSRR, IRAK1, IRAK3, IRAK4, ITK, KDR, KIT, LATS1, LATS2, LCK, LIMK1, LIMK2, LRRK2, LTK, LYN, MAK, MAP2K1, MAP2K2, MAP2K3, MAP2K4, MAP2K5, MAP2K6, MAP2K7, MAP3K1, MAP3K10, MAP3K11, MAP3K13, MAP3K15, MAP3K19, MAP3K2, MAP3K20, MAP3K3, MAP3K4, MAP3K5, MAP3K6, MAP3K9, MAP4K1, MAP4K2, MAP4K3, MAP4K4, MAP4K5, MAPK1, MAPK10, MAPK15, MAPK3, MAPK7, MAPK8, MAPK9, MAPKAPK2, MAPKAPK5, MARK1, MARK2, MARK3, MARK4, MAST1, MATK, MELK, MERTK, MET, MINK1, MKNK1, MKNK2, MST1, MST1R, MTOR, MUSK, MYLK, MYLK2, MYLK4, MYO3A, MYO3B, NEK1, NEK11, NEK2, NEK3, NEK4, NEK5, NEK6, NEK7, NEK9, NIM1K, NLK, NTRK1, NTRK2, NTRK3, NUAK1, NUAK2, OSR1, PAK1, PAK2, PAK3, PAK4, PAK5, PAK6, PDGFRA, PDGFRB, PDPK1, PHKG1, PHKG2, PI4KB, PIK3C2B, PIK3C2G, PIK3CA, PIK3CB, PIK3CD, PIK3CG, PIM1, PIM2, PIM3, PIP4K2B, PIP4K2C, PIP5K1A, PIP5K1C, PKMYT1, PKN1, PKN2, PLK1, PLK2, PLK3, PLK4, PRKCD, PRKCE, PRKCH, PRKCI, PRKCQ, PRKD1, PRKD2, PRKD3, PRKG1, PRKG2, PRKX, PTK2, PTK2B, PTK6, RET, RIOK1, RIOK2, RIOK3, RIPK1, RIPK2, RIPK4, ROCK1, ROCK2, ROS1, RPS6KB1, SBK1, SGK3, SIK2, SIK3, SLK, SNRK, SRC, SRMS, SRPK1, SRPK2, SRPK3, STK10, STK11, STK16, STK17A, STK17B, STK24, STK25, STK26, STK3, STK32A, STK32B, STK32C, STK33, STK35, STK36, STK38L, STK39, SYK, TAOK1, TAOK2, TAOK3, TBK1, TEC, TEK, TESK1, TGFBR1, TGFBR2, TIE1, TLK1, TLK2, TNIK, TNK1, TNK2, TNNI3K, TRPM6, TSSK1B, TTK, TXK, TYRO3, ULK1, ULK2, ULK3, VRK2, WEE1, WEE2, ZAP70

Column: pcbi.1003226.s006.xlsx-Synthetic_lethality_score-Entrez_Gene_Symbol
Caption: predicted that the combination of MEK1/MEK2 and AURKB inhibitors has least synthetic lethal capacity (**Dataset S6**)  Synthetic lethality score for the targets paired with AURKB for BxPC-3 cancer cell. (XLSX)  Click here for additional data file
Genes (26): ABL1, ALK, AURKB, DDR1, EGFR, EPHA6, EPHB6, FLT3, GAK, KIT, LCK, LTK, MAP2K1, MAP2K2, MAP2K5, MAP3K19, MAP3K20, MET, PDGFRA, PDGFRB, PLK4, RET, ROS1, SLK, SRC, STK10

Column: pcbi.1003226.s006.xlsx-Synthetic_lethality_score-Kinase
Genes (24): ALK, AURKB, DDR1, EGFR, EPHA6, EPHB6, FLT3, GAK, KIT, LCK, LTK, MAP2K1, MAP2K2, MAP2K5, MAP3K19, MAP3K20, MET, PDGFRA, PDGFRB, PLK4, RET, ROS1, SRC, STK10
